Source: Rummagene, which extracts columns of genes from supplementary tables. Genes are given as human symbols even where the study used another organism, and not in the table's order.

Genes (33): ACKR2, ANXA8, ANXA8L1, APOL3, CFB, CYP8B1, DDX60, GJA4, HEPHL1, IFI27, IFI44, IFI44L, IFIT1, IFIT2, IFIT3, ISG15, ITPRIPL2, OAS2, OLR1, OVCH2, PSMB8, PSMB9, RSAD2, SAA1, SAA2, SAMD9, SAMD9L, SRPX2, SYT16, TAP1, TMEM52B, TNFSF11, XAF1
Column: 41598_2024_61908_MOESM12_ESM.xlsx-Basal_A-Supplementary_Table_S7_Top_50_highly_degree_genes_for_each_of_SBC; 41598_2024_61908_MOESM14_ESM.xlsx-Basal_A-Supplementary_Table_S9_Features_of_Basal_A_network; 41598_2024_61908_MOESM14_ESM.xlsx-Basal_A-Unnamed_1

Genes (67): ABI3BP, ACSL4, ACTC1, ADAMTS6, ADAMTSL1, AKR1B1, ALPK2, ANTXR1, ANXA1, BAG2, BMAL2, BMPER, C8orf88, CAV1, CAV2, CAVIN1, CD44, CDH6, CHST3, CSPG4, DPYD, EFEMP2, EPHA2, ETS1, FGF5, FOSL1, FOXC1, GPX8, HYCC1, IGF2BP2, IGF2BP3, IL6, ITGA5, ITGB1, KIAA0408, KIRREL1, LARP6, LAYN, LOXL2, MAP7D3, MPP4, MSN, MTCL3, NEXN, NGF, NT5E, OSMR, PLAU, PRNP, PTGFR, PTN, RBM7, RGS20, RNF182, SGK1, SH3KBP1, SHISAL1, SLFN12, SNAI2, SRGN, SYDE1, TBXA2R, TGM2, TRPC4, TUBB6, VIM, ZEB2
Column: 41598_2024_61908_MOESM12_ESM.xlsx-Basal_B-Node

Genes (29): ADCY4, ADGRG7, ALOX15B, ANG, CAPN6, CHAD, CLIC6, CRISP2, CXCL14, FAM81B, FUT6, GSTM1, HPD, ITM2A, KIAA0319, LIPM, MS4A15, PAMR1, PPP2R2B, REG4, RNASE4, SACK1E, SFTA2, SLC5A11, SMIM34, SPACA4, TRH, TTR, VNN2
Column: 41598_2024_61908_MOESM12_ESM.xlsx-Luminal_B-Node; 41598_2024_61908_MOESM17_ESM.xlsx-Luminal_B-Supplementary_Table_S12_Features_of_Luminal_B_network; 41598_2024_61908_MOESM17_ESM.xlsx-Luminal_B-Unnamed_1

Genes (34): ADGRV1, BANK1, BPIFB1, BPIFB2, CAPN9, CEACAM5, CEACAM6, CEACAM7, CIB3, CLEC3A, CRACR2A, CRYM, DUSP4, FAM177B, FMOD, HMGCS2, HOXB2, IL17REL, KIF13B, LRRC31, MS4A14, MS4A7, MUC2, NCALD, PSCA, RASD1, RIPOR3, SCGB1D2, SCGB2A1, SCGB2A2, SCGN, SRARP, TMEM86A, TOX3
Column: 41598_2024_61908_MOESM12_ESM.xlsx-Her2ampl-Node; 41598_2024_61908_MOESM18_ESM.xlsx-Her2ampl-Supplementary_Table_S13_Features_of_Her2ampl_network; 41598_2024_61908_MOESM18_ESM.xlsx-Her2ampl-Unnamed_1

Genes (23): ACKR2, ANXA8, ANXA8L1, CYP8B1, DDX60, GJA4, HEPHL1, IFI27, IFIT1, IFIT2, IFIT3, ITPRIPL2, OAS2, OVCH2, PSMB8, PSMB9, SAA1, SAA2, SRPX2, SYT16, TAP1, TMEM52B, TNFSF11
Column: 41598_2024_61908_MOESM14_ESM.xlsx-Hoja_2-fromNode

Genes (23): ANXA8, ANXA8L1, APOL3, CFB, CYP8B1, DDX60, GJA4, IFI27, IFI44, IFI44L, IFIT1, IFIT2, IFIT3, ISG15, OLR1, OVCH2, PSMB8, PSMB9, RSAD2, SAA1, SAMD9, SAMD9L, XAF1
Column: 41598_2024_61908_MOESM14_ESM.xlsx-Hoja_2-toNode

Genes (39): ABI3BP, ADAMTS6, ALPK2, ANTXR1, ANXA1, BAG2, C8orf88, CAV1, CAV2, CAVIN1, CD44, CHST3, ETS1, FGF5, FOSL1, HYCC1, IGF2BP2, KIAA0408, KIRREL1, LARP6, LOXL2, MAP7D3, MPP4, MSN, MTCL3, NEXN, NGF, OSMR, PLAU, PRNP, PTGFR, RGS20, SGK1, SH3KBP1, SHISAL1, SLFN12, SRGN, TRPC4, TUBB6
Column: 41598_2024_61908_MOESM15_ESM.xlsx-Basal_B-Supplementary_Table_S10_Features_of_Basal_B_network; 41598_2024_61908_MOESM15_ESM.xlsx-Basal_B-Unnamed_1

Genes (20): ADAMTS6, BAG2, CAV1, CAV2, CD44, CHST3, ETS1, FGF5, HYCC1, IGF2BP2, KIAA0408, LOXL2, MAP7D3, MPP4, MTCL3, NGF, PTGFR, SGK1, SLFN12, SRGN
Column: 41598_2024_61908_MOESM15_ESM.xlsx-Hoja2-fromNode

Genes (25): ABI3BP, ALPK2, ANTXR1, ANXA1, C8orf88, CAV1, CAVIN1, ETS1, FGF5, FOSL1, KIAA0408, KIRREL1, LARP6, MSN, MTCL3, NEXN, OSMR, PLAU, PRNP, RGS20, SH3KBP1, SHISAL1, SRGN, TRPC4, TUBB6
Column: 41598_2024_61908_MOESM15_ESM.xlsx-Hoja2-toNode

Genes (27): ADCY4, ADGRG7, ANG, CAPN6, CHAD, CLIC6, CRISP2, CXCL14, FAM81B, FUT6, GSTM1, HPD, ITM2A, KIAA0319, LIPM, MS4A15, PAMR1, PPP2R2B, REG4, RNASE4, SACK1E, SFTA2, SLC5A11, SMIM34, TRH, TTR, VNN2
Column: 41598_2024_61908_MOESM17_ESM.xlsx-Hoja2-fromNode

Genes (32): ADGRV1, BANK1, BPIFB1, BPIFB2, CAPN9, CEACAM5, CEACAM6, CEACAM7, CIB3, CRACR2A, CRYM, DUSP4, FAM177B, FMOD, HMGCS2, HOXB2, IL17REL, KIF13B, LRRC31, MS4A14, MS4A7, MUC2, NCALD, PSCA, RASD1, RIPOR3, SCGB1D2, SCGB2A1, SCGB2A2, SCGN, SRARP, TMEM86A
Column: 41598_2024_61908_MOESM18_ESM.xlsx-Hoja1-fromNode

Genes (20): ADGRV1, BANK1, BPIFB1, CAPN9, CEACAM5, CLEC3A, FAM177B, FMOD, HMGCS2, IL17REL, MS4A14, MS4A7, MUC2, PSCA, SCGB1D2, SCGB2A1, SCGB2A2, SRARP, TMEM86A, TOX3
Column: 41598_2024_61908_MOESM18_ESM.xlsx-Hoja1-toNode

Genes (5): CA4, ETS1, IFIT3, MS4A15, TMEM86A
Column: 41598_2024_61908_MOESM19_ESM.xlsx-Hoja1-Supplementary_table_S14_Hub_genes_in_patients_for_each_breast_cancer_subtype

Paper: PMC11137066
